Source: Rummagene, which extracts columns of genes from supplementary tables. Genes are given as human symbols even where the study used another organism, and not in the table's order.

Genes (18): CEBPE CLIC3 PPARG SCARB2 POR SOCS1 ITGAE TP53 CTSD CFTR NFKBIA SLC2A3 SLC7A5 ATG5 BIRC7 FASN SMPD1 RAB7A
Column: jvms-87-11-1285.nxml-Table_6-Symbol

Paper: PMC12604965
